Paper: PMC12979158
Gene lists read by software from the paper's tables and supplementary files (Rummagene). Names were converted to human gene symbols, whatever the organism studied; row order is not kept.

Column: Table2.xlsx-Sheet1-id
Genes (317): FOLR2 MT1H HNRNPA2B1 LYVE1 MRPS11 MAPK9 CYCS UCHL3 MYOZ2 DLK1 ZBTB16 FBLN5 F13A1 RRAD C3orf18 FLRT3 ASXL1 CBR3 SUCLA2 C3 SRSF10 SLC25A12 DECR1 FBXO3 GDE1 CRIP1 DECR2 SLC25A15 FBP2 ARHGDIA CCNL2 GNPDA1 MRPS18B XAB2 FLNA CLEC11A MRPS16 IDH3A PEX11A RAD51B FAM107A PPARGC1A MRPL4 POMT1 TFRC EMC2 ZNF415 FEZ2 ZFP36 MPHOSPH8 GOT1 ABCA5 LAPTM4B PGK1 LDHA TIMP3 PPP1R15A ADH1A CCNG1 CBR1 DCN GSTZ1 DOCK6 MGP ZNF492 EXOSC10 DLD TPPP3 DNPH1 PLAG1 FBLN2 CEBPB MRPL34 TAGLN CFD TPM4 AR APOD ETFDH CCN5 MTARC2 MRPL35 DZIP3 PLVAP IGF1 CYP4B1 CCN2 ITGB1BP2 LGI1 WDR12 YWHAZ CAMTA1 SUGP2 FST DPF2 HOXB2 PCCB RNF144A CD14 APOO BTG3 SLPI TARS1 IQGAP1 ST3GAL6 BCL6 SLC44A1 ATP6V0A1 PDZRN3 MMADHC MRPS15 EXOC3 ZC3H7A PDHB LUM PPM1A FOXO3 FOXO1 NISCH RBFOX2 FASTKD1 APPL1 PLCE1 ECHDC1 PRG4 CEP15 TUBB2A TSPYL2 CCND1 BCL2 SFRP1 FANCE HACL2 DLAT PDE4B TIE1 DDIT4 WDR19 BTG2 DPT UQCRC2 ADIRF MYH8 GSTM4 SLC38A1 HSD11B1 CYP27A1 SIL1 MT1X SCN11A WDR77 MFAP4 NUDT6 CEP135 ZNF652 CYP26B1 ZNF14 NT5C2 ST6GALNAC2 DOP1B SCCPDH MRPS28 IL18 MYOD1 COL4A5 OXA1L CRIP2 TAF5 CMC2 VEGFB CCDC69 ACAA2 TXNIP SSBP1 HPGD KLF5 GADD45G CIRBP ZNF480 ATP5MC3 FKBP14 COQ9 RNF130 SLC25A4 MYL6B ADH1B MRPL41 ZFYVE26 PRSS23 FDXR STIMATE C1QB TIMP1 HYI MINDY3 NPIPA1 ACTC1 EPB41L3 MYH11 SLC26A4 KCNH6 NDUFS1 MAP3K5 SON CSPP1 PHGDH ZBTB18 NDUFB8 BLZF1 MSC CSF1R WIPI1 S100A11 BCCIP BLTP3B CHAD AHR INTS13 DDX17 SIRT4 RTCA HSF2 ATP5PD CKMT2 NUDT4 SCD DAAM2 SLC25A11 CYP1B1 SLC7A6 PRKAG1 LRP1B KLF13 SCIN CLN6 ZNF419 RABEP1 ZFP36L1 HIBCH RERGL YJU2B ERAP2 PLGRKT RABGGTB TMEM158 ATP1B4 IFT25 LYPLA1 ALDH1A3 TBC1D1 NINJ1 VIM PDLIM5 C1QA MYH9 FKBP5 IGFBP6 CMKLR2 CPTP FH SDHB ACTA2 SOCS2 TRIM58 UCP3 EXOSC2 TUBB6 MAP3K7CL POLR2A CBLB CMAS ABHD3 MSH3 CLU DEXI PCNT PPDPF KBTBD11 IRS1 GSS PTPN3 PCCA NDUFAF4 ZNF549 UXS1 ZNF281 LAMP1 POLH LGR5 SPTSSA C17orf75 CD24 RADX PCTP SLC25A30 PPIF PAQR4 MLF1 ZFHX3 C1S TP63 SEMA3E NIPSNAP2 COPS5 MTX2 RNF5 ETNPPL ADH1C CLK1 MEGF6 ST8SIA5 COL3A1 JUND CCL13 PCBD1 COL21A1 KAZALD1

Column: Table3.xlsx-Sheet1-id
Genes (179): WDR77 HOXB2 ST6GALNAC2 LRP1B ETFDH HYI KLF13 GADD45G YJU2B IDH3A MRPS28 IGFBP6 CLEC11A ETNPPL COQ9 RNF144A PCNT COPS5 CIRBP FAM107A CMKLR2 POLR2A ZNF415 FLRT3 SLC25A11 APOD RADX NDUFB8 TIMP1 CMC2 EXOSC2 ZBTB16 MRPL4 ASXL1 CD14 PLCE1 ZFYVE26 PDHB RBFOX2 PCCA TP63 CSF1R COL21A1 PPDPF BCCIP MT1H CBLB DLD MRPL34 ATP5MC3 DAAM2 MRPL35 DEXI FOXO3 SLC25A15 DNPH1 CYP27A1 PPARGC1A DOP1B MRPS11 UXS1 CYP1B1 DECR1 ERAP2 LDHA NPIPA1 FKBP14 C1QA DDIT4 RERGL MYH8 SPTSSA INTS13 ZFP36L1 KBTBD11 DPF2 NINJ1 NUDT4 TAF5 UCHL3 HPGD PDLIM5 C3orf18 TSPYL2 FEZ2 CEBPB CEP135 WDR12 NISCH FASTKD1 XAB2 COL3A1 PLAG1 NDUFAF4 ZFHX3 CCNL2 VEGFB CHAD PPIF MAP3K7CL LYVE1 CCND1 OXA1L PDZRN3 TPPP3 FOXO1 NDUFS1 COL4A5 SIRT4 MRPS16 SDHB ATP5PD FBP2 RAD51B ST8SIA5 RABEP1 C17orf75 NT5C2 C1QB MRPL41 CAMTA1 KAZALD1 PLGRKT HIBCH CYP26B1 SOCS2 F13A1 LGI1 ADH1B TMEM158 APOO SLC25A4 ZNF549 FST ADH1A ITGB1BP2 NUDT6 EXOSC10 MGP MTX2 SLC25A12 CCN5 PRKAG1 PGK1 UQCRC2 DLAT BCL2 SUCLA2 MSH3 STIMATE KLF5 ZNF492 GOT1 PAQR4 LGR5 APPL1 ALDH1A3 SLC38A1 PTPN3 SFRP1 MYOZ2 PPM1A MRPS18B CKMT2 ECHDC1 CCDC69 SLPI BCL6 RABGGTB IRS1 PDE4B PCTP ABCA5 LYPLA1 CYCS WIPI1 EPB41L3 MT1X DZIP3
